Paper: PMC10725422
Source: Rummagene, which extracts columns of genes from supplementary tables. Genes are given as human symbols even where the study used another organism, and not in the table's order.

Column: 41598_2023_49767_MOESM2_ESM.docx-6-Gene
Caption: were SNPs and 2,59,960 were indels. After applying quality control threshold for GWAS (Table **S1**)  Supplementary Information 2
Genes (10): MAP2K2, ADCY9, EIF3E, NAGPA, DGAT1, CREB3L3, MAP2K7, NDUFA11, MPZL1, PPP4R4

Column: 41598_2023_49767_MOESM2_ESM.docx-7-Gene
Caption: were SNPs and 2,59,960 were indels. After applying quality control threshold for GWAS (Table **S1**)  Supplementary Information 2
Genes (7): CREB3L4, CRTC2, CKAP2, FOXO1, CCNA1, CAB39L, EBPL

Column: 41598_2023_49767_MOESM2_ESM.docx-8-Gene; 41598_2023_Article_49767.nxml--Gene
Caption: were SNPs and 2,59,960 were indels. After applying quality control threshold for GWAS (Table **S1**)  Supplementary Information 2
Genes (9): IL27RA, SDSL, RAB44, CASP8, PTPN11, SDS, AOX1, GCN1, TYK2
